Paper: PMC5425787
Source: Rummagene, which extracts columns of genes from supplementary tables. Genes are given as human symbols even where the study used another organism, and not in the table's order.

Column: main.nxml--Ensembl_ID; main.nxml--Gene_ID
Caption: transcripts in comparison with similar enrichment in the all the genes expressed in hESCs (**Table 3**)  Binding and Enrichment of Regulatory Factors in the Promoters of POLR3G-Dependent PolyA+ Genes in Comparison with All Detected GenesNANOGKLF4SOX2EP300POU5F1POLR3A
Genes (5): DOT1L, EXOC7, FAM13B, HDAC7, TRA2A

Column: main.nxml--DNA_Binding_Factor
Genes (6): EP300, KLF4, NANOG, POLR3A, POU5F1, SOX2

Column: mmc6.xlsx-TableS5-Unnamed_5
Caption: binding sites were localized as clearly defined peaks overlapping with 245 different tRNA genes (**Table S5**)  Table S5. Overlapping Genomic Regions Bound by POLR3G in NT2D1 Cells and POLR3A in H1 Cells, Related to Figure 3
Genes (61): ACIN1, ACTN3, ADAMTS7, ATP6V0E2, BAZ2B, BPTF, BRD3, CALML4, CARMIL1, CCDC18, CCDC88C, CDH9, CEP170, CEP83, CHD3, CHD8, DZIP1, EEF2K, FAM131C, FYCO1, GAS2L3, GATAD2B, GJA5, GLG1, GNE, GRAMD1B, JAKMIP2, KIAA1217, KTN1, MARK4, MDC1, MDM4, METTL2B, MIA3, MYH10, NCOR1, NCOR2, NHS, NIN, OLFML2B, PAIP2B, PAQR8, PIF1, PLPPR3, POLG, REXO1, RNF213, RUMY4, SRRM2, STAC2, SYT7, TCF24, TET1, TIPE1, TRDN, UBN2, UNC5A, UTRN, XYLT2, ZC3H13, ZHX2

Column: mmc4.xlsx-S3-Unnamed_4
Caption: 377 showed at least 1.5-fold change (p value cutoff 0.05) in response to differentiation (**Table S3**)  Table S3. POLR3G-Dependent Genes Up- or Downregulated during Endoderm, Ectoderm, and/or Mesoderm Differentiation, Related to Results
Genes (375): AASS, ABAT, ABR, ACACB, ACTG2, ACTN3, ADAMTS12, ADAMTS7, ADCYAP1R1, ADGRL1, AFP, AHDC1, AKAP12, AKAP9, ALMS1, ALPK3, ANK2, ANKRD24, ANKRD26, AOC2, ARAP1, ARHGAP21, ARHGAP32, ARHGDIB, ARHGEF5, ARID4B, ASAP2, ATP1A2, ATP1B2, ATP6V0E2, ATP8A1, BCL11B, BCR, BPTF, BRCA2, C1QTNF4, C22orf23, C8orf48, CACNA2D2, CARMIL1, CASP8AP2, CCDC125, CCDC141, CCDC88C, CDK18, CELSR1, CELSR2, CELSR3, CEP162, CEP170, CEP250, CFAP95, CGNL1, CHD2, CHD3, CHD9, CILP2, CIT, CKAP5, CLCN2, CLIP2, CLSPN, CLSTN1, CNTN1, COL13A1, CORO2A, CPXM1, CRACD, CRISPLD2, CTTNBP2, CYP26A1, DCAF16, DHTKD1, DLG2, DLG4, DLGAP1, DNMT1, DOT1L, DST, EDNRB, EEA1, EFNA3, EIF2AK2, EIF4A1, EIF4A2, EIF5B, EMILIN3, EMSY, EPHB2, ESCO1, ESF1, ESRRG, EXOC3L2, FAIM, FAM131C, FAM184A, FBXO36, FGD5, FGFR2, FHDC1, FMNL2, FNDC11, FOXK1, FREM2, FUT1, GALNT17, GALNT6, GAS2L3, GATAD2A, GATAD2B, GATD1, GBGT1, GCC2, GDPD1, GIGYF1, GJA5, GJC1, GLI2, GLI3, GNAL, GNE, GNG7, GNL3L, GOLGA3, GOLGB1, GOLIM4, GRAMD1A, GREB1, GRIN2D, GUCY1B1, H1-0, H6PD, HCFC1, HEYL, HIP1, HLTF, HS3ST2, HS3ST3B1, HSBP1L1, HSPA2, HSPG2, HTR2C, HYAL1, ICE1, IQGAP2, IQSEC1, IRAG1, ITPR1, ITPR3, JAKMIP2, JARID2, JCAD, JMJD1C, JOSD2, JPH3, KATNIP, KCNQ4, KDR, KIAA0040, KIF15, KIF20B, KIF21A, KIF21B, KIF27, KIRREL2, KLF15, KLHL24, KNL1, KTN1, LAMA2, LARP1, LDB2, LDHD, LEMD1, LENG8, LIN28A, LPAR3, LPCAT4, LRIG1, LRP1, LRP4, LRP5, LRRC4B, MAGI2, MAML3, MAOA, MAP7D3, MAPK8IP3, MARK4, MAST1, MCF2L, MEIOC, MICAL2, MKI67, MPDZ, MRC2, MTR, MXRA5, MYO10, NBEA, NCALD, NDE1, NGEF, NIN, NINL, NKD2, NKTR, NLGN2, NOL4L, NOS2, NOTCH1, NRXN2, NUMA1, ODC1, OLFML2B, OPCML, PACSIN1, PAIP2B, PAQR8, PATJ, PDP2, PDZD2, PDZRN3, PEAK1, PER3, PHF21A, PHYHIP, PIF1, PIK3R1, PIK3R5, PLA2G4A, PLCG2, PLEKHA6, PLPPR3, PODXL, POLQ, POLR3G, PPARA, PPARGC1B, PPM1L, PRDM2, PREX1, PRKCB, PROK2, PROSER3, PRR12, PRRC2B, PTPN13, PTPN6, PTPRG, PTPRS, PYGM, R3HDM2, RAB11FIP4, RAB29, RAB37, RAB3IL1, RAD50, RADIL, RASD2, RASGRP4, RBM33, RET, RHBDF2, RIF1, RNF125, RNF168, RNF213, ROBO1, RRBP1, S1PR5, SASH1, SCAPER, SCN4A, SCN5A, SDK2, SEMA4D, SEZ6L2, SFI1, SH3BP2, SHANK2, SHISA6, SHROOM4, SIPA1L3, SLC17A7, SLC18A2, SLC19A3, SLC2A4, SLC6A6, SLITRK3, SLITRK5, SMARCC2, SMIM24, SNCAIP, SOBP, SOX8, SPATA13, SPTBN1, SRGAP2, SRRM3, STAC2, STARD8, STAT2, STON1, STX16, STX1B, SUSD3, SYNE2, SYNGAP1, SYT7, TAF4, TAFA4, TAOK3, TCAF1, TCF24, TCOF1, TET1, TEX15, THRAP3, THSD4, TIAM1, TIPE1, TLR5, TNFRSF1B, TNFRSF25, TNIK, TNRC6A, TNRC6C, TP53I3, TRANK1, TRDN, TRERF1, TRIM56, TTC28, UACA, UBN2, UNC13A, UNC5A, UPF2, UPF3B, USF3, USH1G, UTRN, VIL1, WASHC3, WNK2, WWC1, XKR5, XRCC2, ZBTB7A, ZC3H4, ZFC3H1, ZFHX2, ZHX2, ZKSCAN1, ZMYND8, ZNF101, ZNF121, ZNF329, ZNF397, ZNF417, ZNF423, ZNF431, ZNF432, ZNF462, ZNF480, ZNF516, ZNF570, ZNF587, ZNF708, ZNF721, ZNF732, ZNF829, ZNF878, ZNF90

Column: mmc5.xlsx-RI-Unnamed_2
Caption: site (A3SS), 62 (49) retained intron (RI), and 22 (11) mutually exclusive exons (MXE) (**Table S4**)  Table S4. POLR3G-Dependent Splicing Events in hESCs
Genes (59): ABHD14B, ACCS, ANO9, B4GALT3, BCL2L12, CC2D1B, CCDC78, CD72, CLK4, COPS5, CYB5A, CYTH2, DDX39B, DNAH10, E4F1, ESRP2, EWSR1, GALT, GSTZ1, HELZ2, HPS4, KRTCAP2, LMNTD2, MRRF, MUTYH, NDRG2, NKTR, OGT, PGGHG, PHIP, PRMT5, PRXL2B, PSMD4, PSME2, PTPN4, QKI, RABL6, RBM25, RBM5, RINL, RNASEK, RNF213, RPAIN, RPL18, RPL3, SEMA3B, SHC2, SHMT2, SLC22A5, SMARCD3, TCF4, TCIRG1, TPM1, TRMU, TTLL3, WDR19, WDR73, WDR90, ZNF789

Column: mmc5.xlsx-SE-Unnamed_2
Caption: site (A3SS), 62 (49) retained intron (RI), and 22 (11) mutually exclusive exons (MXE) (**Table S4**)  Table S4. POLR3G-Dependent Splicing Events in hESCs
Genes (83): AFMID, ANKRD10, ANKRD11, ANKRD65, BOD1L1, BRSK2, CAMTA1, CAPN12, CCAR1, CD44, CD99L2, CDK10, CENPV, CLDN15, CLK4, CNOT2, CPLANE2, CREM, CRIPTO, CRYBG2, DMKN, DNM1, EEF1A1, ELN, EVA1C, FADS2, FAM131A, FAM86B1, FGF1, GLB1L, GRB7, GRIN1, HDAC7, HS6ST2, IRF9, JTB, LPXN, MAMSTR, MCTP1, MRPL55, MSANTD2, MYL6, NAV2, NCOA1, NDUFB2, NUP62CL, OAZ2, PAQR3, PDE2A, PIGQ, PPIA, PPP1R35, PPT2, PROK2, PSME3IP1, PTMA, RBM41, RGN, RNF38, SAMD14, SETD9, SLC25A1, SLC30A3, SLC68A1, SMS, SMTNL2, SPECC1, ST6GAL1, STOML1, SYNGAP1, TBX3, TET1, TMEM132A, UHRF2, USP10, VPS29, WDR73, ZBTB1, ZFP62, ZNF23, ZNF266, ZNF397, ZNF708

Column: mmc5.xlsx-A5SS-Unnamed_2
Caption: site (A3SS), 62 (49) retained intron (RI), and 22 (11) mutually exclusive exons (MXE) (**Table S4**)  Table S4. POLR3G-Dependent Splicing Events in hESCs
Genes (23): ACTG1, CAPN12, EDA2R, ENGASE, EPN1, GET1, HEXD, HTR2C, ITGA7, JTB, NCBP3, PIDD1, PIGL, POLR3G, PPP1R15B, RPL27, SAR1A, SLC35B3, SPAG7, TACC1, TRMT2B, TUBA1B, WDR73

Column: mmc5.xlsx-A3SS-Unnamed_2
Caption: site (A3SS), 62 (49) retained intron (RI), and 22 (11) mutually exclusive exons (MXE) (**Table S4**)  Table S4. POLR3G-Dependent Splicing Events in hESCs
Genes (11): CAPN12, CCDC47, COCH, DPY19L3, MBOAT2, PPIA, RPL10, SLC25A1, SLC25A44, UBB, WSB1

Column: mmc5.xlsx-MXE-Unnamed_2
Caption: site (A3SS), 62 (49) retained intron (RI), and 22 (11) mutually exclusive exons (MXE) (**Table S4**)  Table S4. POLR3G-Dependent Splicing Events in hESCs
Genes (18): C2, CALM3, CNOT2, DENND3, FAM185A, IGF2BP1, MLLT10, MUC3A, PLS3, POLR3G, PTMA, SLC9D1, SPRY4, TMBIM6, UBAP1, UBB, UBXN11, ZFY

Column: mmc3.xlsx-S2A_POLR3G_dep_polyA_RNAs-Unnamed_1
Caption: silencing revealed changes in expression of 718 transcripts representing 5% of the hESC transcriptome (**Table S2**)  Table S2. POLR3G-Dependent Transcriptome in hESCs
Genes (590): AASS, ABAT, ABCC1, ABR, ACACB, ACIN1, ACSM3, ACTG2, ACTN3, ADAMTS12, ADAMTS7, ADCYAP1R1, ADGRL1, AFF1, AFG2A, AFP, AHDC1, AK7, AKAP12, AKAP13, AKAP9, ALMS1, ALPK3, ANK2, ANKRD11, ANKRD24, ANKRD26, AOC2, AP3S2, APC, ARAP1, ARHGAP21, ARHGAP32, ARHGDIB, ARHGEF10, ARHGEF10L, ARHGEF5, ARID1A, ARID1B, ARID4B, ASAP2, ASH1L, ASPM, ATAD5, ATF7IP, ATP1A2, ATP1B2, ATP6V0E2, ATP8A1, ATRX, ATXN2, BAZ1B, BAZ2B, BCL11B, BCR, BDP1, BLTP1, BOD1L1, BPTF, BRCA2, BRD10, BRD3, BRD4, C1QTNF4, C22orf23, C3, C8orf48, CABIN1, CACNA2D2, CACNG7, CALML4, CAMK1D, CARMIL1, CASP8AP2, CCDC125, CCDC141, CCDC18, CCDC186, CCDC88A, CCDC88C, CDK18, CELSR1, CELSR2, CELSR3, CENPC, CENPE, CENPF, CEP152, CEP162, CEP170, CEP250, CEP295, CEP350, CEP83, CFAP95, CGNL1, CHD1, CHD2, CHD3, CHD6, CHD7, CHD8, CHD9, CHP2, CILP2, CIT, CKAP5, CLCN2, CLIP2, CLSPN, CLSTN1, CMIP, CNTN1, COL13A1, CORO2A, CPAP, CPXM1, CRACD, CREBBP, CRISPLD2, CRYBG3, CTTNBP2, CUX1, CYP26A1, DBT, DCAF16, DDX39B, DFFA, DHTKD1, DLG2, DLG4, DLGAP1, DNASE1, DNMT1, DOT1L, DPPA5, DRAXIN, DST, DUS2, DZIP1, EDNRB, EEA1, EEF2K, EFNA3, EHBP1, EIF2AK2, EIF4A1, EIF4A2, EIF4G3, EIF5B, EMILIN3, EMSY, EP300, EP400, EPB41L2, EPHB2, ERC1, ERCC6L2, ESCO1, ESF1, ESRRG, EXOC3L2, FAIM, FAM131C, FAM184A, FAM193A, FBXO36, FGD5, FGFR2, FHDC1, FMNL2, FNDC11, FOXK1, FREM2, FUT1, FYCO1, GALNT17, GALNT6, GAS2L3, GATAD2A, GATAD2B, GATD1, GBGT1, GCC2, GDPD1, GIGYF1, GIGYF2, GJA5, GJC1, GLG1, GLI2, GLI3, GMEB1, GNAL, GNE, GNG7, GNL3L, GOLGA3, GOLGA4, GOLGB1, GOLIM4, GON4L, GPATCH8, GPR20, GRAMD1A, GRAMD1B, GREB1, GRIN2D, GUCY1B1, H1-0, H6PD, HCFC1, HELZ2, HEYL, HIP1, HLTF, HNRNPUL2, HRAS, HS3ST2, HS3ST3B1, HSBP1L1, HSPA2, HSPG2, HTR2C, HUWE1, HYAL1, ICE1, INCENP, INPP5B, INSR, IQGAP2, IQSEC1, IRAG1, ITPR1, ITPR3, JAKMIP2, JARID2, JCAD, JMJD1C, JOSD2, JPH3, KAT6B, KATNIP, KCNQ4, KDR, KIAA0040, KIAA1217, KIF13B, KIF14, KIF15, KIF18B, KIF20B, KIF21A, KIF21B, KIF27, KIRREL2, KLF15, KLHL24, KMT2A, KMT2C, KMT2D, KMT2E, KNL1, KNOP1, KTN1, KYAT1, LAMA2, LARP1, LDB2, LDHD, LEMD1, LENG8, LIN28A, LMTK3, LPAR3, LPCAT4, LRCH3, LRIG1, LRP1, LRP4, LRP5, LRRC4B, MACF1, MAGI2, MAML3, MAOA, MAP3K21, MAP7D3, MAPK8IP3, MARK4, MAST1, MCF2L, MDC1, MDM4, MEIOB, MEIOC, METTL16, METTL2B, MGA, MIA3, MICAL2, MKI67, MPDZ, MPHOSPH8, MRC2, MT-ATP6, MT-CO1, MT-CO3, MT-CYB, MT-ND1, MT-ND2, MT-ND4, MT-ND4L, MTCL2, MTR, MXRA5, MYCBP2, MYH10, MYO10, MYO18A, MYO9A, MYO9B, NBEA, NCALD, NCAPD2, NCBP3, NCOR1, NCOR2, NDE1, NGEF, NHS, NIN, NINL, NIPBL, NKD2, NKTR, NLGN2, NOL4L, NOS2, NOTCH1, NR4A1, NRXN2, NUMA1, NYAP1, ODC1, OLFML2B, OPCML, OR52A1, PACSIN1, PAIP2B, PAQR8, PATJ, PCNT, PDP2, PDZD2, PDZRN3, PEAK1, PER3, PGGT1B, PHACTR4, PHF21A, PHF3, PHIP, PHYHIP, PIBF1, PIEZO2, PIF1, PIK3R1, PIK3R5, PLA2G4A, PLCG2, PLEKHA5, PLEKHA6, PLPPR3, PNISR, PODXL, POLG, POLQ, POLR3G, PPARA, PPARGC1B, PPFIA1, PPIG, PPM1L, PPP1R12A, PPP1R15B, PPP1R26, PRDM2, PREX1, PRKCB, PROK2, PROSER3, PRR11, PRR12, PRR14L, PRRC2A, PRRC2B, PRRC2C, PTPN13, PTPN6, PTPRG, PTPRS, PYGM, QPCTL, R3HDM2, RAB11FIP4, RAB29, RAB37, RAB3IL1, RAD50, RADIL, RAPGEF2, RASD2, RASGRP4, RBBP6, RBM33, RBM43, RERE, RESF1, REST, RET, REXO1, RFC1, RHBDF2, RIF1, RNF125, RNF168, RNF213, ROBO1, ROCK1, RPL7L1, RRBP1, RREB1, RSF1, RTF1, RUMY4, S1PR5, SASH1, SCAF11, SCAPER, SCN4A, SCN5A, SDK2, SEMA3F, SEMA4D, SETD2, SETD5, SEZ6L2, SFI1, SFSWAP, SGO2, SH3BP2, SHANK2, SHISA6, SHROOM4, SIPA1L3, SLC17A7, SLC18A2, SLC19A3, SLC2A4, SLC6A6, SLITRK3, SLITRK5, SLX4, SMARCA4, SMARCC2, SMC1A, SMC4, SMIM24, SNCAIP, SOBP, SOX8, SPATA13, SPC24, SPEN, SPTBN1, SRGAP2, SRRM1, SRRM2, SRRM3, STAC2, STARD8, STAT2, STON1, STX16, STX1B, SUSD3, SYNE2, SYNGAP1, SYT7, TAF4, TAFA4, TAOK3, TBC1D8B, TCAF1, TCF20, TCF24, TCOF1, TCTA, TENM4, TET1, TEX15, THRAP3, THSD4, TIAM1, TIPE1, TLR5, TNFRSF1B, TNFRSF25, TNIK, TNRC6A, TNRC6B, TNRC6C, TOP2A, TP53I3, TPR, TRABD2A, TRANK1, TRDN, TRERF1, TRIM56, TRIP11, TTC28, TULP4, TUNAR, TUT7, TYMS, UACA, UBN2, UNC13A, UNC5A, UPF1, UPF2, UPF3B, USF3, USH1G, USP31, UTRN, VHL, VIL1, VPS13A, VPS53, WASHC3, WNK2, WWC1, XKR5, XRCC2, XYLT1, XYLT2, YEATS2, ZBTB7A, ZBTB8A, ZC3H11A, ZC3H13, ZC3H4, ZFC3H1, ZFHX2, ZHX2, ZKSCAN1, ZMYND8, ZNF101, ZNF106, ZNF121, ZNF329, ZNF397, ZNF417, ZNF423, ZNF43, ZNF431, ZNF432, ZNF462, ZNF480, ZNF516, ZNF532, ZNF570, ZNF587, ZNF587B, ZNF609, ZNF629, ZNF638, ZNF708, ZNF721, ZNF732, ZNF813, ZNF829, ZNF844, ZNF878, ZNF90, ZSWIM1, ZSWIM9
